Source: Rummagene, which extracts columns of genes from supplementary tables. Genes are given as human symbols even where the study used another organism, and not in the table's order.

Genes (22): IL9, IL13, TNF, PF4, IL10, CRP, CCL3, CXCL10, IL7, CCL5, IL18, PPBP, CCL2, IL5, IL2, IL6, IL4, IL15, IL3, IL17A, CCL11, CCL4
Column: CPT-113-246-s001.docx-0-Biomarker
Caption: depression, which not only includes cytokines but also cytokine receptors and immune‐related cells (Table **S1**)  Table S1  Click here for additional data file

Paper: PMC10084001
